Paper: PMC11338279
Gene lists read by software from the paper's tables and supplementary files (Rummagene). Names were converted to human gene symbols, whatever the organism studied; row order is not kept.

Column: CTM2-14-e1798-s001.xlsx-Supplemental_Table_1-Unnamed_6
Genes (723): SOX13, TOX, SCPEP1, RPLP1, MYO5A, APOC1, COL4A1, ACTG1, CPEB4, ITPRIP, LIMS1, IGFBP5, RNF152, ST6GAL1, C1QA, ABCA6, SYTL2, SLIT2, CCN3, LPP, CEACAM1, SPON1, MT2A, PRH1, ASH2L, DHCR24, STK17B, COL4A3, CADM2, ELMO1, PRKD1, CD9, ATP10A, ADAM22, FIGNL1, MBNL1, DPYD, FDXR, ETV5, RPS19, TAFA4, PRF1, IGFBP7, ARFGEF3, NLRC5, MYO1F, SLC16A9, PLEKHG1, MGAT4C, FHIP1A, ASMT, VSIG4, GZMA, KCNQ5, ELAVL4, PLAT, PRELP, TMEM132B, CACNA1D, ARHGAP15, IKZF3, ELK3, CCN2, FYN, PRCP, LHFPL6, KCNIP4, APOE, ZFP36L2, GALNT13, ETV1, CD55, DNAI3, GASK1B, TM7SF2, ST6GALNAC5, SPOCK1, IL7R, TENM3, PCDH7, PRKG1, CXCL12, AUTS2, MCOLN3, RARB, LUZP2, LEF1, THBS1, RPS11, ZNF536, TMTC1, PLCL2, CD74, SNTG1, APBB1IP, LDLR, PRKCH, RARRES2, MAGI1, RNASEK, MSR1, NLGN1, CD163, GSTA1, SCD, RET, EGFL7, ZSWIM5, VAT1L, C1S, SPARCL1, NCAM1, HSP90AA1, DYSF, HSD3B2, TMEM131L, TEK, CTNNA3, NRCAM, SOX18, KCTD16, FLT4, DOCK3, NPY1R, TACC1, NAMPT, HES1, SYT1, PDGFRB, PCDH15, MGARP, MS4A4E, RALYL, RAPGEF5, CAVIN2, CD44, CD69, CYP11B1, RPL18, CBLB, TH, EML6, EEF1A1, RESF1, MGP, PIK3R1, PRKN, PALMD, SETBP1, ZNRF3, AHNAK, SORBS2, CDH18, PENK, RPL35A, CD163L1, MAFB, C1R, PCSK2, FREM1, CXCR4, SCG2, PRUNE2, PAPPA, RIPOR2, KHDRBS2, PLEKHA5, LDLRAD4, SIAH2, STK10, PLA2G4A, WIPF2, TBC1D4, ADAP2, CEMIP2, GNG2, FBLN1, IFITM2, PGRMC1, SLC12A2, ABCB1, PTK2B, SAMD5, SLCO2B1, KCNQ3, NR4A1, TGFBR2, CACNB2, ESAM, CELF2, MAML3, SLIT3, RPS5, CD81, CD34, CRYBG1, PPP2R2B, MS4A6A, STXBP5L, GRIK2, MBP, HYAL2, LDB2, RPL41, TMC8, SLC1A3, MEF2A, DOCK4, EBF1, SPOCK3, PIP5K1B, HS6ST3, PTPRJ, GNS, ANKH, NAV3, EPAS1, CHST11, PDK4, NEURL1B, MGST1, TENM2, LIMCH1, PDK1, FBXO11, COL1A2, ADGRL4, NALF1, NTRK3, ABO, SLC9A9, NCKAP5, CSGALNACT1, PDGFD, FLRT2, RNF149, TPM4, CLU, SLC24A3, DLG2, POR, FBXL20, TSPAN12, THEMIS, NDUFC2-KCTD14, CHPT1, FADS1, PAK3, GALNT17, SPRY1, ABCA1, RPL3, SYK, DNM3, RPS25, FBLN5, PIP4K2A, SLCO2A1, PTPRM, CYTIP, UBE2H, SFMBT2, FOS, DLC1, PKM, DNASE1L3, ZNF331, MAP3K15, CHCHD2, TOB1, FLT1, ATP9B, GAS6, FCN3, FYB1, PAPSS2, STK3, ROBO1, RPL4, GPRIN3, CDC14A, FHL2, CCBE1, FKBP5, FLI1, AOAH, AOX1, IMMP2L, ZHX2, PARP8, EPS8, NID1, ARRDC3, PRPS2, C7, CMPK1, CARD11, ENG, PLPP1, ITGA1, SAT1, BABAM2, BGN, CSF1R, ITGAL, HDHD3, DACH1, HDAC9, RPL11, NEGR1, EYA4, PSAP, ZNF608, MAF, MSMO1, PFN1, SLC25A3, GNG7, IRAK3, CYP17A1, AGBL4, PCLO, PELI1, RIPOR3, RXFP1, NRXN3, ARHGAP26, FPR1, PIK3R5, GPC5, STEAP4, PEG10, RPLP0, DGKB, ITK, FMN1, LAMA2, CHN2, DLEU7, PNMT, SKAP1, RASA2, UNC79, NTNG1, AKAP12, SYNE1, TGM2, EGR1, LINGO2, PPFIA2, HECW2, LGMN, UNC5D, COL15A1, KIAA1958, NHS, RGS5, PTPRB, CHGA, CADM1, GSTA2, ETS2, ARHGAP25, CTSB, ST6GALNAC3, TOMM7, HLA-A, COLEC12, EFNB1, MCTP2, MCTP1, DPP6, ZFP36, SLC2A3, CD53, EPB41L2, HSP90AB1, RDX, ST8SIA1, SGCE, SPARC, GABRB3, CALM1, CNKSR2, ALAD, KCNK3, VCAN, FAM171B, DPP10, CACNA1C, PCDH17, LRP1B, INPP4B, C5AR1, SULT2A1, FHIT, COL8A1, SAMSN1, NPL, ABCC3, PTH1R, CCL2, ARAP2, RPS15, ANO4, RPL13A, LRRC32, ID1, CD63, NOS1AP, TC2N, EEF1G, STEAP1B, KDR, BTNL9, IRS1, MYO16, CDH12, MRC1, RIMBP2, DLGAP1, LIFR, ADGRV1, CD96, SYNPO2, FGD2, BCL11B, PALLD, GJA1, AKR1B1, CPVL, CARMIL1, FGD4, IL32, FDX1, RAB3C, PECAM1, ITGA8, MARCHF1, RPL7A, STXBP5, LUM, PODXL, ZFP36L1, SLC38A1, SLC8A1, MAP3K8, CTNNAL1, RPL10A, SASH1, ARHGAP29, PITPNC1, ZFAND5, ADAMTS1, ATP8B4, CACNA1B, NPAS3, ADGRF5, VPS37B, GRAP2, IL1R1, FSTL5, A2M, RND3, ROBO2, ADH1B, MTX2, ERBB4, RORA, FTL, F8, NCALD, CNTN3, CD247, RPL10, COL4A2, HCLS1, KCNMB2, MAP3K5, EMCN, PEBP1, CAMK4, SLFN12L, ALAS1, GRIA4, LPAR1, PLCXD3, GLDN, LAPTM4A, ACSL1, STAT4, FGF12, COBLL1, PLPP3, MACROD2, NKAIN3, SH3TC1, CALN1, RPS4X, CHGB, GSN, HEG1, RGS1, ZFPM2, FGF13, TNFRSF1B, HLA-B, RPL6, BICC1, MAP2, LRMDA, TM4SF1, MYLK, CRHBP, PLVAP, EGLN3, DBH, OSBP2, TBXAS1, ANKRD44, SEL1L3, NR2F1, HAND2, MAP1B, PDZRN3, RGN, DCN, IFITM3, PLAGL1, VAT1, KLF2, SERPING1, MAGI2, OXR1, KAZN, FRMD4B, ALDH2, PID1, C1QB, CYP11B2, EEF2, AFF3, CRISPLD2, PPP2R1A, ITGB2, ADGRB3, NXPH1, NCOR2, ERG, RORB, UNC5C, NIBAN1, NRP1, SCARB1, PPP1R16B, ERGIC1, ARHGDIB, P3H2, SH2D3C, FADS2, RAC2, ASB4, CALD1, RUNX3, ATRNL1, IGFBP4, TIMP3, HLA-E, SLC25A6, COL12A1, RPL7, VAV3, RPS2, TGFBI, MC2R, SLC24A2, RBFOX1, MT-ND6, UNC80, BCL2, AKNA, MARCKS, REV3L, FRMD4A, ACTB, SOD1, STK4, GPM6A, ICA1, ZNF431, NAV2, ZBTB7C, STAR, BMPR1B, CNTN1, RPL31, NEDD4L, PLCL1, SVEP1, ADAMTSL1, ZIM2, GPX3, EDNRB, SRGN, AADAC, UGCG, RPS7, CLDN1, GRIP1, FMO2, SCD5, MDFIC, PTPRK, PRR16, PLCB4, FNDC3A, DLK1, CTNND2, ADAMTS19, RNASE1, USP53, RFC3, COL3A1, MYT1L, PDZD2, PDE3B, BST2, SYTL3, DYNC1I1, RGS7, SDC3, CLSTN2, LCP2, SYN3, LYN, IKZF1, RUNX1, CCL5, RIMS2, PLCB1, DUSP5, NR4A2, RAMP3, GRID2, ARL4C, CACNA2D3, EFNB2, LAPTM5, GRIK1, GPAM, TSPAN5, CTNNA2, MS4A6E, PRKCA, ETS1, DOCK2, RPL5, HSPE1-MOB4, JDP2, GRB10, SERPINE1, VSNL1, RPL13, RPS24, GBP2, CYP11A1, TBX3, RAPGEF4, PTPRC, DOCK10, RPS28, EPHX1, NRG1, FLNA, PDE1A, MMP2, PYHIN1, CADPS, CPM, FGF14, KLF12, ARHGAP24, CNOT6L, MYOM1, NR2F2, PRSS23, PRKD3, SERPINA5, CCSER1, RBMS3, CYB5A, RGS22, MERTK, NDUFB4, RBPJ, CFH, PRKCB, MMRN2, PLEKHH2, ELP1, HGF, LRRTM4, NFASC, FCGR2A, ITGA4, NEBL, NRG3, NTM, MT-CO1, PCDH9, PLD5, MGAT4A, GSTA4, UST, KCNMA1, F13A1, CCN1, LRRC4C, HLA-C, LCP1, GRM7, SLC40A1, ADAMTSL3

Column: CTM2-14-e1798-s001.xlsx-Supplemental_Table_2-Unnamed_6
Genes (963): KIAA1958, FCGR2A, C7, SON, NAV2, NRK, RBMS3, RBPMS, PRP4K, WSB1, PNISR, ARHGAP26, ORMDL1, MC2R, PLAT, PTPRB, TOX, EBP, RPS2, RNASEK, DUSP6, PODXL, FBLN5, FYRD1, FRMD4A, SLC24A3, ATP10A, SLC40A1, HMGCR, MAGI2, F13A1, EMCN, RABGAP1L, NR2C1, STK4, PHF20L1, SCAP, PCDH9, LRP1B, ERGIC1, C1QA, PTPRN2, ANKRD44, TTC7A, LINGO2, RPL27, RABGAP1, LIFR, ZNF98, ROR1, PID1, PELI1, LYN, INPP4B, A2M, DACH1, SH2D3C, MAP3K13, PHLPP1, NLGN1, MYH9, FDX1, PLBD2, ERG, LDLRAD4, EGLN3, HNRNPA2B1, ZNF536, DUSP16, DDX5, FNDC3A, SAMSN1, MEF2A, NEBL, GBP2, ANKRD7, SIMC1, SRSF7, STAU1, MCF2, FZD4, KHDRBS2, NR2F2, DOCK10, ARHGAP24, TMEM129, FGG, ZHX2, ST3GAL6, EPAS1, ABCB1, VSNL1, KLHL29, MGST1, ASB4, ZFPM2, MS4A4E, CASD1, PLSCR4, SPARCL1, LMNA, PER1, HS6ST3, ZFP36L2, KCNIP4, MARCHF1, SYTL2, COLEC12, UNC79, PDE1A, GPAM, ERBB4, SRGN, ITPR1, PGM5, TEK, PDZD2, UNC5C, GOLM1, HSP90AA1, SMS, ZEB1, ARHGAP15, CALD1, USP53, DNAI3, CTNNA2, MAPK4, RASGEF1B, GOLGA8B, CD163L1, NRP1, PPP2R1A, HNRNPU, TGFBR3, SCARB1, DLG2, EML6, SEMA6A, RAPGEF6, PRKCH, ZFP36L1, ATAD1, FMN2, DLGAP1, C2orf42, PRSS23, PTPRJ, VCP, CDH13, CREM, SNTB1, COL6A1, CCSER1, AHNAK, PIK3R1, PDE10A, MSMO1, ADAM22, CACNA1B, CCN1, GUCY1A2, CD81, NFASC, ST6GALNAC5, TGFBI, CD46, PAPPA, MERTK, DHX32, NLK, NTNG1, ADAMTSL1, RIPOR3, IDI1, ADH1B, IKZF1, NBPF1, SASH1, NCAM1, SAE1, SYNE2, GPM6A, PEX3, ID1, RBMS1, SLC26A3, TSPAN12, ITGA2, STAT4, FOSL2, GSTA1, EFNB1, SFMBT2, DNM3, SLC1A3, CCND3, SLC47A1, MGAT4A, NRG1, MYO18B, COL4A2, PCSK2, ARHGAP29, GABRB2, PIK3R5, ZFAND5, LDB2, MRC1, GALNT17, GRIK1, MS4A4A, FRMD4B, PBX1, MAPK10, MT-CO2, PARP8, CD96, NCAM2, FBXL7, SERPINA5, FNBP1, RNF144A, FGF14, RPS5, GREB1, ITCH, NOS1AP, PHKA1, FOXK2, COL4A1, PAK3, ZBTB7C, ALAS1, COL3A1, PIP5K1B, PALM2AKAP2, EPHX1, CHST11, CTNND2, CCDC69, FANK1, PGAP1, CNNM2, IFITM3, PCDH15, ANO4, RIMBP2, TBX3, UGCG, MAP3K15, RNASE1, NR4A3, ADGRL3, PNMT, P3H2, MMRN2, KCNQ5, ATR, NEK7, DLEU7, SULT2A1, NRXN1, CDK6, PALLD, CPB1, STAR, FHOD3, HSPE1, SRSF2, SQLE, NHS, COL1A2, MT-ND6, DCBLD2, RPL3, MSI2, DMD, KCNMB2, ZNRF3, CIMIP2B, RIMS2, CYB5A, CLSTN2, KCNK3, HMGCS1, CALN1, SH3YL1, PDE4D, PRLR, ST6GAL1, ADIPOR2, KLF2, FN1, DGKI, GRIK2, LINGO1, CREBZF, SCG2, GATA6, PRKD1, TIMP3, HSPD1, ANK2, SLBP, PLPP1, MTMR8, MYBL2, RPL10, RGS1, SETBP1, RORA, PMF1-BGLAP, PTPRD, RANBP2, CALCRL, HSPG2, EPS8, AOAH, MYEF2, MT2A, ESYT2, SLC38A1, TNPO3, GLDN, FSTL5, CAVIN2, RASA2, ITK, STEAP4, RHOA, HSPB1, GNG2, C1S, COL1A1, NTRK3, APOE, CACNA1C, PDCD4, TAF1D, DST, LYVE1, RIPOR2, KCND2, NPC1, KCNQ3, KCTD16, CLU, MLXIPL, SPATS2L, CPEB4, CELF2, PLCXD3, IGFBP5, POR, NDRG2, ABCA1, FAM135A, CTNNAL1, VCAM1, FLT1, RUNX1, MAP1B, ADAP2, RPL31, GJA1, LUM, ABCC3, SLC8A1, TENM3, MS4A6A, ATP1A1, ZIM2, NAV3, ABCA10, NAA25, RPL18, DGKB, FRYL, PLEKHA5, TNFRSF1B, PLCL1, ALDH2, PRKCA, CNTN3, CARMIL1, FBLN1, EVL, PHF20, NEURL1B, RPS20, ARGLU1, PRH1, ACADSB, ISM1, PSD3, RND3, GRID2, EMB, AFF3, IGF1R, GOLGA8A, MEF2C, FMN1, EYS, ARMC9, RBM47, FOS, ADAMTS19, TBC1D4, RXFP1, TGM2, HDHD3, COBLL1, EEF1A1, ADGRG2, CTSC, PLEKHG1, CFAP299, SAMD5, SIK2, EXTL2, MBNL1, CLEC2D, UBE2H, COL15A1, RPH3A, MYO5A, NR4A1, DOCK3, MYL9, NGLY1, ELK3, RPS19, CCDC170, MSR1, C1R, BCL2, FCN3, TOB1, PTPRM, HSD3B2, PPP2R2B, SORBS1, ZSWIM5, S100A6, SLC2A3, GNG7, SP100, ELMO1, CD53, PITPNC1, GSN, SLC26A2, LAMB1, STK17B, VCAN, SLC23A2, CACNA1A, DOCK2, VPS37B, GALNT13, PCDH11X, NRG3, ECE1, CNKSR2, RASGRF2, CACNA2D3, EEF2, TERF2, NEDD4L, CCN2, NAALAD2, FYB1, MS4A6E, INSR, HLA-E, CBY3, TM7SF2, DLK1, WWC3, SMCHD1, PRKCB, EML5, PDE8A, PARD3, FGD4, DAAM2, ARHGEF40, THEMIS, SCD, ADGRV1, B4GALNT3, CLDN1, MAF, SMURF1, LCP1, RFC3, CYP11B2, GABRB3, SGK1, CSGALNACT1, CRISPLD2, PEG10, RSF1, ANKH, MT-ATP6, IGF2R, PPFIBP1, SLC12A2, CNTNAP5, CADPS, ATRNL1, DNASE1L3, KLF9, HCLS1, CBLB, NIBAN1, PRKD3, SLIT2, ZNF275, ABCA6, TAFA2, ETV1, INO80D, BBS2, RNF10, NR4A2, CDK15, PKHD1L1, PTPRC, MTHFD1L, TLL1, EPB41L2, FARP1, ACTB, CTSB, KAZN, SH3BP5, HSPE1-MOB4, NBPF3, PDK4, RPL13A, FKBP5, MTF2, FHIP1A, ARHGEF28, HS2ST1, KLF12, VRTN, DNAH14, ROBO2, CDH18, MT-CYB, CD55, STT3B, GAS2, MT-ND3, UNC5D, ZBTB38, NEGR1, KDR, FOXK1, TACC1, NPY1R, TBC1D32, CD74, CLK1, KCNJ5, CHCHD2, RARRES2, NOSTRIN, ENPP3, DOCK8, BTNL9, RSRP1, RGS5, EFNB2, ELAVL4, FGF12, MMP26, OXNAD1, RGN, TIMP1, EGR1, LSAMP, NPL, LDLR, CYP51A1, FRMD5, SLC9A9, ELP1, SPRY1, ATP1B3, NR1H4, NALF1, CHD1, LRRTM4, SPART, NEUROD2, TGFBR2, RPS26, TERB1, FTO, HMGA2, FHL2, CPE, LIMCH1, FLRT2, SYNE1, CYP17A1, SDC3, ZFC3H1, RBPJ, FBXO9, ST3GAL5, ROBO1, NRCAM, TH, RNF149, HDAC9, NR2F1, IRS1, RNF152, INSIG1, SLC16A9, SYK, TBXAS1, TM4SF1, SPOCK1, HLA-B, ITPRIP, SREBF1, ACSS3, NTM, CPVL, FDFT1, PTP4A1, PLEKHH2, PCDH17, ZNF711, HYAL2, SPOCK3, ZC3HAV1, TPM4, RBFOX1, ASTN2, DDR2, MCTP2, IRAK3, SLC25A37, HES1, LGMN, FADS2, SYT1, CHGB, PBX3, TPD52L1, CYP11B1, UNC80, FBN2, QPCT, SYN3, PRCP, MGP, GRIP1, BCL11B, NXPH1, CADM1, CACHD1, DYSF, FPGT-TNNI3K, ABCB4, AADAC, RERG, RELN, TNIK, PPFIA2, POLE2, HNRNPH1, OSMR, ALKAL2, ATG7, SRSF11, GALNTL6, PAM, MCTP1, ASTN1, PLCB4, ZNF117, MAP2, SAT1, CNTN1, ABCA8, DUSP1, CEMIP2, AKR1B1, LEF1, COL4A4, COL6A3, PLD5, LARP1, APBB1IP, ITGA1, STAMBPL1, LONRF2, CPM, ASH2L, PDGFD, SLCO2B1, ETS1, IFRD1, EPHX2, ARMCX3, ANKRA2, RBBP7, CAMK2D, ARFGEF3, SH3TC1, COL4A3, DHCR24, HYCC2, RPS6KB1, DOCK4, AGBL4, EFCAB5, LUC7L3, NRXN3, PEBP1, SLC8B1, SIAH2, TXNIP, ERN1, NPAS3, EDNRB, CYP11A1, CGGBP1, ENG, FAU, MTDH, KCNMA1, CYP24A1, ASPH, SCML1, PFN1, SHOC1, THBS1, CDH12, MLLT3, CD44, DNAH11, GALM, C1QB, GULP1, ARHGAP31, NDRG4, PDE3A, GRB14, ICA1, ZMYM4, IGFBP7, B2M, APOC1, SVEP1, IGFBP4, SLCO2A1, ETS2, MARCKS, BABAM2, ADD3, PECAM1, CD247, HECW2, GSTT2, EEF1G, DNAJB14, SOAT1, RNF145, BMPR1B, ESAM, FRMD3, GRIA4, MAFB, FZD6, RBM3, CACNB2, CNTN6, CYB5R3, BICC1, RAPGEF4, GTF2I, LIMS1, GRB10, ARF1, PHACTR2, EDIL3, DCN, ELL, DGKG, CDC14A, CCNL1, FCHO2, CYB561, TMEM108, LAMA2, KALRN, DBH, ABLIM1, MAP3K5, CNOT6L, CALM1, TMEM245, PPM1E, SNTG1, NID1, COL8A1, SYTL3, LMOD1, RAB3C, KCNK2, CADM2, SKAP1, KLHL4, ABCA5, ZNF331, SHC3, TACC3, PIP4K2A, ENOX1, AGTR1, UST, IFITM2, RAPGEF5, MYOM1, FIGNL1, RGS7, MT1E, ASIP, MDFIC, FTL, RASAL2, UTY, ADGRL4, DLC1, PLAGL1, EFEMP1, SLIT3, SERINC5, ODF2L, CD69, RPS4X, STK10, DUS4L, VSIG4, CSF1R, KCTD3, ZFP36, EIF4H, PPTC7, JUNB, CTNNA3, RHOBTB1, VAT1, HLA-C, DYNC1I1, GZMA, IL7R, MGAT4C, EGFL7, EZR, FGF9, SORBS2, PCP4, PLPP3, SERPING1, AOX1, RALYL, DPP10, DPP6, HAND2, F8, LHFPL6, LUZP2, CXCL12, MINAR1, MAGI1, RPL7A, DPYD, SH3D19, SLC24A2, GSTA2, PDK1, FLI1, B4GALT5, CD163, CCBE1, GPX3, ZFHX4, EYA4, ZNF385B, PPA1, TMEM131L, CHN2, MYT1L, BST2, CBX3, GRAMD1B, PDZRN3, MT-ND5, ADGRB3, NAP1L1, FYN, RAP1GDS1, SAMD3, GALNT2, PCLO, ADAM28, VAT1L, EBF1, AKAP12, ATP2C1, LRRC4C, CXCR4, LPIN1, PENK, HEG1, SERF2, SCD5, SAT2, NKAIN3, SERPINE1, FGD2, CHGA, ACTN4, SCPEP1, ST6GALNAC3, TLK1, NOVA1, FOXN3, HLA-A, TMTC1, HNRNPDL, HOOK2, FGF13, MAML3, ADGRF5, CACNA1D, MCOLN3, GBE1, CDC42SE2, FADS1, GRM7, PON2, CTNNB1, CLEC14A, PLXDC2, PAPSS2, GSTA4, PRUNE2, SUGCT, FNDC3B, ATP8B4, GOT1

Column: CTM2-14-e1798-s001.xlsx-Supplemental_Table_5-Unnamed_1
Genes (11): NR2F2, ID1, SYT1, ENTPD1, SULT2A1, MGP, CHGA, DACH1, CYP17A1, CYB5A, COL1A2
